Paper: PMC9178659
Source: Rummagene, which extracts columns of genes from supplementary tables. Genes are given as human symbols even where the study used another organism, and not in the table's order.

Column: Table2.DOCX-0-Gene_symbol
Caption: Click here for additional data file
Genes (30): RAB40C, POU2F1, MPZL1, NDN, STUB1, NPRL3, ZAP70, AXIN1, DYRK2, NLRP5, FUT8, GABRG3, APOBEC1, ACTR1B, TFPT, LMAN2L, CD247, SP3, TBX19, MAGEL2, GPR161, MPC2, PRPF31, SEMA4C, TEX261, UBE3A, ATP2B1, AFF3, USP15, SNRPN
